Paper: PMC11649506
Gene lists read by software from the paper's tables and supplementary files (Rummagene). Names were converted to human gene symbols, whatever the organism studied; row order is not kept.

Column: Table1.xlsx-BCCIvsBRAP0p5-gene; Table1.xlsx-BCCIvsBRAP0p5-hgnc_symbol
Genes (172): ACAP1, AKR7A2, ANKRD36, ANKRD49, ANP32B, AP2B1, ATAD1, ATG5, ATP6V1E1, BASP1, BAZ1B, BFSP2, BICRAL, BLM, BNIP3, BOLA1, BRI3, C12orf57, C19orf25, C1orf122, CARD16, CARS2, CBFA2T3, CCR7, CD180, CDK17, CEBPB, CETN3, CIMAP1B, CLMN, COBLL1, COTL1, CSNK1A1, CTBP1, CTSZ, CTU1, CWC25, CXCR5, DBP, DDB2, DDX24, DENND1B, DENND1C, DRAP1, E2F4, ECI1, EML2, ENOPH1, ERO1B, EZH1, FAM53C, FMC1, GADD45B, GATD3, GGCT, GINM1, GNAI2, GNG7, GNPTG, GP1BB, GPR160, H1-10, H2BC21, HEBP2, HMGXB3, HPCAL1, HRAS, HSDL2, HSPA8, HSPD1, HTRA2, HYCC2, IDS, IFRD1, IGFLR1, IRF3, ITGB1, JUN, KATNBL1, LARP4B, LCN8, LIMS1, LIX1L, MAP2K2, MKNK2, MRPL18, MRPL43, MTHFS, MTRR, MYC, NCOA4, NDUFA10, NENF, NFKB2, NSFL1C, NUDT4, ORAI2, ORAI3, PDCD6IP, PDIA3, PELI1, PIM1, PIN4, PINK1, PNRC1, POLR2E, PPP1CC, PPP1R10, PPP1R15A, PPP1R3E, PRPF38B, PRPF8, PRRC2C, PTDSS1, RALBP1, RBM15B, RBM48, RNASEH2B, RNF169, RNGTT, RP9, RPL27A, RPP21, RRP15, RSBN1L, S100A8, S100A9, SAT2, SGK1, SH3GLB2, SIAH2, SKIL, SLA, SLC1A4, SMAD5, SNX17, SPTLC1, SRRM2, SRSF6, SSRP1, SVIP, TAF10, TBC1D1, TBCC, TBXAS1, TCF25, TERF2IP, THAP11, THAP5, THAP7, THG1L, TMA16, TMEM259, TP53BP1, TRIM28, TSEN34, TSTD1, TULP4, TYMP, UBALD2, UGCG, ULK4, USF2, XKR6, YBX3, YPEL3, ZCCHC8, ZFAND2B, ZFAND6, ZNF512, ZNF652, ZNF830

Column: Table1.xlsx-CD8TCCIvsCD8TRAP0p1-gene
Genes (227): ABHD2, ACAP1, ACVR2A, AIP, ALKBH7, ANKRD49, ANXA2R, APOL1, ARAF, AREG, ARL6IP4, ARLN, ASCC2, ATP5MC1, ATP5PO, ATP6V0B, BABAM1, BANF1, BHLHE40, BRI3, BTBD6, C14orf119, C18orf21, C18orf32, C19orf33, CCDC30, CCDC61, CCDC92, CCR4, CD37, CD44, CD48, CD8A, CD8B, CEBPB, CHD3, CIAO1, CLPP, CNOT11, CNPY2, COPS9, COX17, COX4I1, CTCF, CUEDC2, CUTA, DAD1, DAZAP1, DBP, DDX39B, DENND2D, DEXI, DGAT1, DHPS, DLG5, DNAJC19, DNAJC8, DNTTIP1, DTL, DYNC2H1, E2F4, ECI1, EDF1, EEF2K, EIF1B, EIF4E, ELP2, ELP5, EMC6, ERCC1, ETHE1, FAM110A, FIGNL1, FMNL1, FNTA, FUOM, GIMAP7, GLRX5, GML, GMPR2, GNAI2, GNAS, GNPTG, GPR18, GRAMD1A, GSDMD, GSN, H1-10, HAGH, HAX1, HEBP2, HEXD, HLA-DQB2, HLA-E, HPS5, HRAS, HSD17B10, HSPB1, IGFBP7, IMMP1L, IMP3, IRF2, ISCU, KAT5, KHDRBS1, KLF13, KLF2, KRABD4, LEO1, LLGL2, LPIN2, MAP2K2, MAPK14, MBP, MEA1, MED6, MFAP1, MICOS10, MICOS13, MPHOSPH8, MRFAP1L2, MRPL33, MRPL34, MRPL40, MRPS23, MSRB2, MTIF3, MTLN, MZT2B, NACA, NADK, NDUFA3, NIPSNAP3A, NPRL2, NR4A2, NSMCE3, NUBP1, NUCB2, NUDC, ORMDL1, PACSIN1, PARVG, PAXX, PBXIP1, PDCD7, PET100, PEX6, PGRMC1, PHF23, PIK3R1, PLAA, PNRC1, PNRC2, POFUT3, POLD4, PPP1R35, PRMT1, PSMA3, PSMC5, PSME4, PTAR1, PTPN6, RAB22A, RAD23A, RALGDS, RBM38, REX1BD, RFLNB, RNF125, RNF187, RPA2, RRS1, SACS, SARS1, SCML4, SDHC, SELENOH, SERP1, SF3B5, SH2D1B, SHISA5, SIGLEC7, SIGMAR1, SKIC8, SMIM26, SNRPB2, SNRPF, SON, SRRM2, STX10, TAF10, TAGAP, TAMALIN, TBC1D10C, TCF25, TENT5C, TEX264, THAP11, THOC3, TIPRL, TLE5, TMEM126A, TMEM134, TMEM243, TMEM259, TMEM60, TNFAIP3, TNFSF12, TREML1, TSC22D1, TSR3, TSTD1, TTF2, TUFM, UBIAD1, UBN1, UQCR10, UQCRC1, URI1, VPS26C, VPS29, WRNIP1, WSB1, XYLB, ZBTB7A, ZCCHC2, ZXDC

Column: Table1.xlsx-CD8TCCIvsCD8TRAP0p1-hgnc_symbol
Genes (228): ABHD2, ACAP1, ACVR2A, AIP, ALKBH7, ANKRD49, ANXA2R, APOL1, ARAF, AREG, ARL6IP4, ARLN, ASCC2, ATP5MC1, ATP5PO, ATP6V0B, BABAM1, BANF1, BHLHE40, BRI3, BTBD6, C14orf119, C18orf21, C18orf32, C19orf33, CCDC30, CCDC61, CCDC92, CCR4, CD37, CD44, CD48, CD8A, CD8B, CEBPB, CHD3, CIAO1, CLPP, CNOT11, CNPY2, COPS9, COX17, COX4I1, CTCF, CUEDC2, CUTA, DAD1, DAZAP1, DBP, DDX39B, DENND2D, DEXI, DGAT1, DHPS, DLG5, DNAJC19, DNAJC8, DNTTIP1, DTL, DYNC2H1, E2F4, ECI1, EDF1, EEF2K, EIF1B, EIF4E, ELP2, ELP5, EMC6, ERCC1, ETHE1, FAM110A, FIGNL1, FMNL1, FNTA, FUOM, GIMAP7, GLRX5, GML, GMPR2, GNAI2, GNAS, GNPTG, GPR18, GRAMD1A, GSDMD, GSN, H1-10, HAGH, HAX1, HEBP2, HEXD, HLA-DQB2, HLA-E, HPS5, HRAS, HSD17B10, HSPB1, IGFBP7, IMMP1L, IMP3, IRF2, ISCU, KAT5, KHDRBS1, KLF13, KLF2, KRABD4, LEO1, LLGL2, LPIN2, MAP2K2, MAPK14, MBP, MEA1, MED6, MFAP1, MICOS10, MICOS13, MPHOSPH8, MRFAP1L2, MRPL33, MRPL34, MRPL40, MRPS23, MSRB2, MTIF3, MTLN, MZT2B, NACA, NADK, NCOR2, NDUFA3, NIPSNAP3A, NPRL2, NR4A2, NSMCE3, NUBP1, NUCB2, NUDC, ORMDL1, PACSIN1, PARVG, PAXX, PBXIP1, PDCD7, PET100, PEX6, PGRMC1, PHF23, PIK3R1, PLAA, PNRC1, PNRC2, POFUT3, POLD4, PPP1R35, PRMT1, PSMA3, PSMC5, PSME4, PTAR1, PTPN6, RAB22A, RAD23A, RALGDS, RBM38, REX1BD, RFLNB, RNF125, RNF187, RPA2, RRS1, SACS, SARS1, SCML4, SDHC, SELENOH, SERP1, SF3B5, SH2D1B, SHISA5, SIGLEC7, SIGMAR1, SKIC8, SMIM26, SNRPB2, SNRPF, SON, SRRM2, STX10, TAF10, TAGAP, TAMALIN, TBC1D10C, TCF25, TENT5C, TEX264, THAP11, THOC3, TIPRL, TLE5, TMEM126A, TMEM134, TMEM243, TMEM259, TMEM60, TNFAIP3, TNFSF12, TREML1, TSC22D1, TSR3, TSTD1, TTF2, TUFM, UBIAD1, UBN1, UQCR10, UQCRC1, URI1, VPS26C, VPS29, WRNIP1, WSB1, XYLB, ZBTB7A, ZCCHC2, ZXDC

Column: Table1.xlsx-CD4TCCIvsCD4TRAP0p01-gene
Genes (258): AARSD1, ABCF1, ABT1, ACVR2A, ADAT2, AKAP19, ALKBH6, ALKBH7, APOL3, ARAF, ARMCX2, ASCC2, ATF4, ATP5ME, BBC3, BCDIN3D, BCL7C, BIN1, BTBD6, C14orf119, C19orf12, C1orf159, C6orf136, C7orf25, CAPN10, CCDC125, CD27, CD4, CDIPT, CEBPB, CENPX, CEP70, CIAPIN1, CMTR2, CNBP, COA6, COG1, CPSF4, CRK, CRYBG1, CTSF, CTU1, CUEDC2, DAXX, DCAF15, DDOST, DDX56, DEAF1, DHPS, DHRS3, DNAAF2, DNAAF5, DNAJB2, DNASE2, DTD2, DUSP2, ECH1, ECI1, EDEM1, EFHC1, EGLN2, EIF3G, ENDOG, ENOSF1, ERF, ERGIC1, EXD2, FADD, FAM110A, FAM50B, FAM89A, FASTK, FASTKD4, FBXL12, FBXO22, FCER1G, FIZ1, FLYWCH1, FMNL3, FOXK1, FRAT2, GADD45B, GATD3, GOPC, GPA33, GPANK1, GPX7, H1-10, HAX1, HDHD3, HLA-DQA2, HLA-DRB5, HMG20B, HPS6, HSBP1L1, HSF2, HSPB1, IGFLR1, IL1B, IL27RA, IMMP1L, IMP3, ITGA6, JAGN1, JMJD8, KCNAB2, KIAA0040, KLF13, LAPTM5, LINS1, LOC128125822, LPCAT4, LRCH4, LZTS2, MAF1, MAP3K8, MCMBP, MED11, METRN, METTL14, MFNG, MID1IP1, MITD1, MLX, MPHOSPH10, MRPL2, MRPL22, MRPL33, MRPL36, MRPS18B, MRPS26, MRPS5, MTCH1, MTG2, MTHFS, MTRES1, MZF1, NCF1, NDUFAF4, NDUFAF8, NECAP2, NFATC1, NKAPD1, NMRK1, NOC2L, NOSIP, NR2C2AP, OAT, OSBPL10, OTUD5, OTUD7A, PCGF1, PCSK7, PCYT2, PDRG1, PDXK, PET100, PGAP6, PGP, PGS1, PHF13, PHF23, PHLDB3, PIP4P1, PKD1, PKN1, PLD3, PLK3, PNPLA2, PNRC1, POLD2, PRMT2, PRMT7, PRR5, PSMB5, PTPN7, RANBP3, RANGRF, RASAL3, RBCK1, RBM7, REPIN1, RFXAP, RGS14, RMND5B, RNF157, RNF185, RPF2, RPL7L1, RPP38, RSPRY1, RTL8A, SARS1, SCAMP3, SCAP, SELENOH, SF3A2, SFT2D3, SGK1, SINHCAF, SIPA1, SLAMF1, SLC2A11, SLC5A2, SMPD1, SNX20, SPPL2B, SRP68, STAP1, STARD3, STAT5A, STX10, STX4, SYS1, TACC1, TBC1D10A, TDG, TGIF2, TGS1, TMA16, TMEM109, TMEM11, TMEM138, TMEM185B, TMEM216, TMEM223, TMEM243, TMEM25, TMEM250, TMEM259, TMEM70, TMEM91, TMIGD2, TMX2, TNFAIP3, TNFRSF25, TOLLIP, TRIM28, TRMU, UBIAD1, USP1, USP4, UTP3, UVSSA, VCL, WDR86, WDTC1, XKR8, YJU2B, YPEL3, ZBTB39, ZBTB45, ZC3H3, ZFP64, ZNF275, ZNF394, ZNF579, ZNF696

Column: Table1.xlsx-CD4TCCIvsCD4TRAP0p01-hgnc_symbol
Genes (257): AARSD1, ABCF1, ABT1, ACVR2A, ADAT2, AKAP19, ALKBH6, ALKBH7, APOL3, ARAF, ARMCX2, ASCC2, ATF4, ATP5ME, BBC3, BCDIN3D, BCL7C, BIN1, BTBD6, C14orf119, C19orf12, C1orf159, C6orf136, C7orf25, CAPN10, CCDC125, CD27, CD4, CDIPT, CEBPB, CENPX, CEP70, CIAPIN1, CMTR2, CNBP, COA6, COG1, CPSF4, CRK, CRYBG1, CTSF, CTU1, CUEDC2, DAXX, DCAF15, DDOST, DDX56, DEAF1, DHPS, DHRS3, DNAAF2, DNAAF5, DNAJB2, DNASE2, DTD2, DUSP2, ECH1, ECI1, EDEM1, EFHC1, EGLN2, EIF3G, ENDOG, ENOSF1, ERF, ERGIC1, EXD2, FADD, FAM110A, FAM50B, FAM89A, FASTK, FASTKD4, FBXL12, FBXO22, FCER1G, FIZ1, FLYWCH1, FMNL3, FOXK1, FRAT2, GADD45B, GATD3, GOPC, GPA33, GPANK1, GPX7, H1-10, HAX1, HDHD3, HLA-DQA2, HLA-DRB5, HMG20B, HPS6, HSBP1L1, HSF2, HSPB1, IGFLR1, IL1B, IL27RA, IMMP1L, IMP3, ITGA6, JAGN1, JMJD8, KCNAB2, KIAA0040, KLF13, LAPTM5, LINS1, LPCAT4, LRCH4, LZTS2, MAF1, MAP3K8, MCMBP, MED11, METRN, METTL14, MFNG, MID1IP1, MITD1, MLX, MPHOSPH10, MRPL2, MRPL22, MRPL33, MRPL36, MRPS18B, MRPS26, MRPS5, MTCH1, MTG2, MTHFS, MTRES1, MZF1, NCF1, NDUFAF4, NDUFAF8, NECAP2, NFATC1, NKAPD1, NMRK1, NOC2L, NOSIP, NR2C2AP, OAT, OSBPL10, OTUD5, OTUD7A, PCGF1, PCSK7, PCYT2, PDRG1, PDXK, PET100, PGAP6, PGP, PGS1, PHF13, PHF23, PHLDB3, PIP4P1, PKD1, PKN1, PLD3, PLK3, PNPLA2, PNRC1, POLD2, PRMT2, PRMT7, PRR5, PSMB5, PTPN7, RANBP3, RANGRF, RASAL3, RBCK1, RBM7, REPIN1, RFXAP, RGS14, RMND5B, RNF157, RNF185, RPF2, RPL7L1, RPP38, RSPRY1, RTL8A, SARS1, SCAMP3, SCAP, SELENOH, SF3A2, SFT2D3, SGK1, SINHCAF, SIPA1, SLAMF1, SLC2A11, SLC5A2, SMPD1, SNX20, SPPL2B, SRP68, STAP1, STARD3, STAT5A, STX10, STX4, SYS1, TACC1, TBC1D10A, TDG, TGIF2, TGS1, TMA16, TMEM109, TMEM11, TMEM138, TMEM185B, TMEM216, TMEM223, TMEM243, TMEM25, TMEM250, TMEM259, TMEM70, TMEM91, TMIGD2, TMX2, TNFAIP3, TNFRSF25, TOLLIP, TRIM28, TRMU, UBIAD1, USP1, USP4, UTP3, UVSSA, VCL, WDR86, WDTC1, XKR8, YJU2B, YPEL3, ZBTB39, ZBTB45, ZC3H3, ZFP64, ZNF275, ZNF394, ZNF579, ZNF696

Column: Table1.xlsx-NKCCIvsNKRAP0p01-gene; Table1.xlsx-NKCCIvsNKRAP0p01-hgnc_symbol
Genes (163): ABHD17A, ABI3, ACRBP, ADD3, ADGRG1, AIP, ANKRD11, ANXA6, ARFIP1, ARHGAP10, ARHGAP25, ARL8A, ATP1A1, ATP5F1A, ATP5ME, BCL7C, BRD7, BST2, BTBD6, C18orf32, C19orf53, CAB39, CCDC142, CCDC146, CCDC82, CCDC92, CD2BP2, CD53, CD69, CDC34, CDK2AP2, CDKN2D, CGAS, CISH, COPB2, CREM, CTCF, CYFIP2, DCAF15, DDX39B, DESI1, DNAJC3, DOK2, DPP7, DUSP1, DYNC1I2, EFHD2, EIF3M, EIF4A1, EIF5B, EMP3, ENDOG, ERMARD, ESF1, EZR, F13A1, FAM107B, FAM89B, FBXW5, FCGR3A, GIMAP6, GLRX5, GNAI2, GNL3L, GPS2, IL10RB, IL1B, ITGAL, ITGB7, JCHAIN, KIF5B, KLRG1, KPNB1, KRCC1, LACTB, LGR6, LRRFIP1, LSP1, LYSET, MAP2K2, MAPKAP1, MAT2A, MED11, MEGF9, MGME1, MGST3, MIEN1, MMP23B, MPIG6B, MRGBP, MRPL18, MRPL43, MRPL52, MRPS21, MSH2, NAA38, NIFK, NKAP, NRROS, OBI1, OGFR, PDCD7, PDE4B, PHYKPL, PI4K2B, PIM1, PLAAT3, PLPBP, PNRC1, PPP1CA, PPP1R35, PPP1R7, PRSS57, PSMA7, PTPN6, RAB4B, RBM25, RBM38, RMDN1, RNF169, RNPEPL1, RPIA, RPL7L1, RPS19BP1, RPS29, RTP4, SAR1B, SARS1, SEM1, SERBP1, SHLD1, SMC6, SNRNP200, SNRNP35, SNU13, SNX18, SPRY2, SRP72, ST3GAL1, STX4, TBX21, TDG, TGDS, TIPE2, TMBIM1, TNFSF12, TPR, TRAF3IP3, TUBA1A, TXNL4A, TZMP1, UBL5, USP16, USP25, USP28, VPS26C, WBP1, XIAP, XRCC5, YARS1, ZBTB7A, ZNF24, ZNF800

Column: Table1.xlsx-NKlevel2CCIvsRAP0p01-gene; Table1.xlsx-NKlevel2CCIvsRAP0p01-hgnc_symbol
Genes (163): ABHD17A, ABI3, ADD3, ADGRG1, AIP, ANKRD11, ANP32A, ANXA6, ARFIP1, ARHGAP10, ARHGAP25, ARHGAP45, ARL8A, ARPC5L, ATP1A1, ATP5F1A, ATP5ME, BCL7C, BST2, C18orf32, C19orf53, CAB39, CCDC92, CD244, CD2BP2, CD69, CDC34, CDK2AP2, CDKN2D, CIAO2B, CISH, CLIC1, CLIC3, COPB2, COPE, CORO1A, CREM, CTBP1, CTCF, CUEDC2, CYFIP2, DCAF15, DDX39B, DECR1, DESI1, DPP7, DUSP1, EFHD2, EIF3M, EIF4A1, FAM89B, FBXW5, GCHFR, GIMAP6, GLRX5, GNAI2, GPS2, GTF2F1, IGFLR1, IL10RA, IL10RB, ISCA2, ISOC1, ITGAL, ITGAX, ITGB7, KLRC4, KLRG1, KPNB1, KRCC1, LARP1, LCMT1, LRRFIP1, LSP1, MAP2K2, MAP3K8, MAPKAP1, MED11, MEGF9, MGST3, MIEN1, MMP23B, MMP24OS, MOB3A, MPIG6B, MRGBP, MRPL18, MRPL43, MRPL52, MRPS21, NBEAL2, NCAM1, NDUFV2, NIFK, NKAP, NRROS, OGFR, PDCD7, PHYKPL, PIK3IP1, PIM1, PLAAT3, PLPBP, PNRC1, PPAN, PPP1CA, PPP1R11, PPP1R12A, PPP1R35, PPP1R7, PSMA3, PSMA7, PSMD7, RAB4B, RALBP1, RBM38, REST, RFFL, RFLNB, RMDN1, RNF169, RNPEPL1, RPIA, RPS19BP1, RPS29, RTP4, SARS1, SEM1, SERBP1, SMC6, SNRNP200, SNU13, SNX18, SPARC, SRP72, ST3GAL1, STK24, STX4, TERF2IP, TIMM17B, TIPE2, TIPRL, TMA7, TNFSF12, TPR, TRAF3IP3, TSPAN32, TUBA1A, TXNL4A, TZMP1, UBE2H, UBE2S, UBL5, UNC50, USP16, USP25, VPS26C, WBP1, XRCC5, YARS1, ZBTB7A, ZNF24, ZNF800

Column: Table1.xlsx-CD4TCMCCIvsRAP0p01-gene; Table1.xlsx-CD4TCMCCIvsRAP0p01-hgnc_symbol
Genes (203): ABCF1, ABT1, AP3M2, APOBEC3C, APOL3, APPL1, ARAF, ASB8, ASCC2, ATF4, ATP5ME, BAG5, BCL7C, BIN1, BLMH, BRD2, BRD7, BRMS1, C14orf119, C19orf12, CAMK2G, CCR7, CD27, CD4, CDIPT, CDK11A, CEBPB, CENPX, CFLAR, CHMP4B, CIAPIN1, CNBP, COA6, CRYBG1, CTCF, CUEDC2, DAXX, DBP, DEDD2, DHPS, DNAAF2, DNAJC4, DNPEP, DRG1, DUSP2, ECH1, EGLN2, EIF2B1, EIF3G, EIF5B, ELAVL1, ELP6, EMD, ENOSF1, ERAP1, FAM110A, FARSA, FASTK, FBXO32, FCER1G, FDFT1, FLT3LG, GADD45B, GNPTAB, GOPC, GPR108, GRPEL1, H1-10, HAX1, HDAC3, HLA-DRB5, HMG20B, ICOS, IER2, IGFLR1, IL27RA, IMP3, IRF3, ITGA6, KCNAB2, KIAA0040, KRCC1, LAPTM5, LASP1, LCK, LIMD2, LINS1, MAF1, MCMBP, MED11, METTL17, MID1IP1, MPHOSPH10, MRPL2, MRPL22, MRPL27, MRPL33, MRPL36, MRPS18B, MRPS25, MRPS26, MRPS5, MTHFS, MTIF3, NAGK, NAMPT, NASP, NCF1, NDUFAF8, NDUFS3, NIP7, NKAPD1, NMRK1, NOC2L, NOP53, NOSIP, NUBP2, NUDT1, OTUB1, PAXX, PCSK7, PET100, PGS1, PHAX, PIP4P1, PKN1, PLD3, PNPLA2, PNRC1, POLD2, POLD4, PRMT2, PSMB5, PTPN7, RANGRF, RASSF7, RBCK1, RBM17, RBM38, REST, RETREG1, RGS10, RHOF, RNF113A, RNF220, RNF5, RNPEPL1, RPP21, RTCB, SCAMP3, SCYL1, SELENOH, SF3A2, SHISAL2A, SINHCAF, SIPA1, SIVA1, SLAMF1, SLC39A10, SMARCA4, SNRPA, SNX20, SNX9, STARD3, STAT5A, STX10, STX4, SYS1, TACC1, TBC1D10A, TDG, TGS1, TMC6, TMEM223, TMEM243, TMEM259, TMX2, TNFAIP3, TNFRSF25, TNFSF12, TRAPPC3, TRAPPC6A, TRIM28, TRMO, TRMT10C, TSEN34, UBALD2, UBASH3A, UBIAD1, UBL7, UBTF, USF2, USP1, USP11, USP4, UTP3, VPS26B, XPA, YJU2B, YPEL3, ZNF394, ZNF862, ZNHIT3

Column: Table1.xlsx-CD4NaiveCCIvsRAP0p1-gene; Table1.xlsx-CD4NaiveCCIvsRAP0p1-hgnc_symbol
Genes (25): ARFGAP3, AZIN1, CCNI, CD3D, EEF2, GIMAP7, H1-10, KLF2, MATR3, MZT2B, NDUFA13, NOP53, NOSIP, PNRC1, RNASEK, SCYL1, SEC61B, SEPTIN1, SLC2A3, SNTB1, TBC1D10C, TMA7, TMEM243, TOMM7, TUBA4A

Column: Table1.xlsx-PlasmablastCCIvsRAP0p1-gene
Genes (60): ACTG1, ANXA6, ARID5B, ATG5, BFSP2, CADM1, CAMKMT, CDK17, CHPF, COBLL1, COL24A1, COTL1, DBNL, EIF4B, GAREM1, GIGYF2, HIF1A, HLA-B, HLA-DRA, HLA-E, HNRNPA1, HSPA8, HSPA9, HSPD1, IFNGR2, IRAG2, ITGA6, KCNN3, LTA4H, MKNK2, N4BP2L2, NCOA3, NCOA4, NPM1, NUDT21, OAT, PHPT1, PHTF2, PIM1, PINK1, POLE4, PRKACB, PRPF8, RAB3GAP1, RANBP2, RASA3, RHOH, S100A8, SAMSN1, SDF2L1, SELL, SEPTIN6, SGK1, SMOX, SSR1, SSRP1, UAP1, UBE4A, UVRAG, WIPF1

Column: Table1.xlsx-PlasmablastCCIvsRAP0p1-hgnc_symbol
Genes (63): ACTG1, ANXA6, ARID5B, ATG5, BFSP2, CADM1, CAMKMT, CDK17, CHPF, COBLL1, COL24A1, COTL1, DBNL, EIF4B, GAREM1, GIGYF2, HIF1A, HLA-B, HLA-DRA, HLA-E, HNRNPA1, HSPA8, HSPA9, HSPD1, IFNGR2, IRAG2, ITGA6, KCNN3, LOC102723407, LTA4H, MEF2B, MKNK2, MT-ND5, N4BP2L2, NCOA3, NCOA4, NPM1, NUDT21, OAT, PHPT1, PHTF2, PIM1, PINK1, POLE4, PRKACB, PRPF8, RAB3GAP1, RANBP2, RASA3, RHOH, S100A8, SAMSN1, SDF2L1, SELL, SEPTIN6, SGK1, SMOX, SSR1, SSRP1, UAP1, UBE4A, UVRAG, WIPF1
